Paper: PMC8428866
Gene lists read by software from the paper's tables and supplementary files (Rummagene). Names were converted to human gene symbols, whatever the organism studied; row order is not kept.

Column: pas-45-1382.nxml--Unnamed_0
Caption: The immunohistochemical findings are summarized in Table **3**  Immunohistochemical FindingsAntibodyCK15CK7AE1-AE3PHLDA1ARCD45CD3CD4CD8CD20CD30FoxP3AdipophilinEMAFactor XIIIaBeta-catenin*NKX3.1Jagged-1Notch1CD34CD163CD68
Genes (12): PTPRC CD163 CD34 NKX3-1 CD4 KRT7 PHLDA1 CD8A AR KRT15 TNFRSF8 CD68
